Source: Rummagene, which extracts columns of genes from supplementary tables. Genes are given as human symbols even where the study used another organism, and not in the table's order.

Genes (21): SIRT2, CXCL5, S100A12, LTA, IL7, CCL3, VEGFA, CXCL1, CST5, KITLG, CD244, MMP1, CCL7, OSM, SLAMF1, LIFR, CCL23, FGF21, TNFSF10, IL18, TNFRSF11B
Column: 12979_2024_Article_427.nxml-Table_3-Inflammatory_biomarkers

Genes (75): IL20, CD5, CSF1, CX3CL1, IL17C, IL10RB, IL17A, CD8A, CXCL5, IL10, IL10RA, CCL20, CST5, CCL28, STAMBP, MMP10, SULT1A1, CXCL10, CCL8, DNER, CCL23, IL7, CD274, CXCL1, CCL3, CD40, IL6, TNFSF12, IL12B, CCL7, SLAMF1, IL2RB, ADA, CXCL9, TNFRSF9, CDCP1, CD244, IL18, IL5, CD6, NRTN, OSM, TNFSF14, CCL25, TNF, LIF, S100A12, TGFA, TNFSF10, GDNF, IL4, CXCL6, CCL11, LIFR, FGF19, KITLG, HGF, TNFRSF11B, IL2, IL24, TNFSF11, CCL4, CCL2, LTA, NGF, IL33, NTF3, TSLP, IL20RA, CCL19, CCL13, CXCL11, IL13, SIRT2, AXIN1
Column: 12979_2024_427_MOESM1_ESM.docx-1-Abbreviation

Genes (17): IL7, CCL3, LTA, CXCL1, S100A12, CXCL5, LIFR, CCL7, IL18, KITLG, NGF, CD244, SIRT2, SLAMF1, TNFRSF11B, CCL23, OSM
Column: 12979_2024_427_MOESM1_ESM.docx-5-CAIDE_model_1a_2

Paper: PMC10988812
